Paper: PMC8616847
Source: Rummagene, which extracts columns of genes from supplementary tables. Genes are given as human symbols even where the study used another organism, and not in the table's order.

Column: AJH-96--s001.docx-0-Gene_name
Caption: and subsequently on days 3 and 7 from COVID‐19‐positive patients still hospitalized (Supplementary Information **S1**)  Table S1. Supplementary table of analyzed proteins  Click here for additional data file
Genes (30): ADAMTS13 F9 SELP SERPINC1 TFPI SERPINE1 PRCP PLG F8 F3 PLAT TFPI2 F7 TBXAS1 F5 THBD PROS1 F13B KNG1 PROC FGL2 F11 F10 VWF THBS1 KLKB1 SERPINF2 F2 PLAU CPB2
